Paper: PMC10779353
Gene lists read by software from the paper's tables and supplementary files (Rummagene). Names were converted to human gene symbols, whatever the organism studied; row order is not kept.

Column: ijms-25-00379.nxml--Gene
Caption: were selected for analysis. These genes were VEGFA, VEGFR2, VEGFC, VEGFR3, LYVE1, and PROX1 (**Table 5**)  Angiogenic and lymphangiogenic target genes and TaqMan probes used for qPCR detection of each gene under studyVEGFAVEGFR2VEGFCVEGFR3LYVE1PROX1
Genes (6): KDR, LYVE1, PROX1, FLT4, VEGFC, VEGFA
